Paper: PMC5630357
Gene lists read by software from the paper's tables and supplementary files (Rummagene). Names were converted to human gene symbols, whatever the organism studied; row order is not kept.

Column: oncotarget-08-65609.nxml--Unnamed_0
Caption: The antibodies and conditions of the immunohistochemical staining are listed in Table **6**  Antibodies for immunohistochemistryCD10CD20MUM1BCL-2BCL-6C-MYCP53PSTAT3P50P65PIM1CXCR4JAK2
Genes (7): ARHGEF7, BCL6, CXCR4, JAK2, MME, PIM1, TP53
